Paper: PMC8261504 (part 46 of 183)
Source: Rummagene, which extracts columns of genes from supplementary tables. Genes are given as human symbols even where the study used another organism, and not in the table's order.

Column: ADVS-8-2101458-s013.xlsx-S_Table_8_3_GSE21032-Unnamed_84
Caption: Supporting Table 8.3  Click here for additional data file
Genes (1108): ABCD2, ABCD4, ABHD1, ACAA1, ACAA2, ACAP2, ACAT1, ACE, ACKR3, ACTN4, ACTR1A, ACVR1, ACVR1B, ADAMTS5, ADCY3, ADCYAP1, ADGRG5, ADH5, AFF1, AGL, AGO4, AHCTF1, AHR, AKAP10, AKAP11, AKAP8, AKAP9, ALAS1, ALAS2, ALDH4A1, ALDH6A1, ALDOA, ALOX5AP, ALPK3, AMBRA1, AMD1, ANAPC11, ANK1, ANKRD18A, ANKRD30A, ANKRD46, ANXA2, ANXA9, AOPEP, AP1M2, AP1S2, APBB2, APC, APC2, APEX1, API5, APLNR, APP, APRT, AQP11, ARAP1, AREG, ARGLU1, ARHGAP21, ARHGEF1, ARHGEF6, ARHGEF7, ARL4D, ARRDC4, ARSA, ARSJ, ARSL, ASNS, ASPH, ATCAY, ATF1, ATIC, ATM, ATP1A3, ATP1B1, ATP1B3, ATP2B1, ATP5PO, ATRAID, AUP1, AVP, B3GNT7, B4GALT4, B4GALT5, BAD, BAG1, BANF1, BCAR1, BCR, BICD2, BIRC2, BLCAP, BMAL1, BMP4, BMP5, BMP7, BPNT2, BRCA1, BRD10, BRD8, BSG, BTBD3, BTD, BTG3, BUB3, C14orf132, C1QB, C1orf56, C5orf34, C6orf118, CA4, CAB39L, CACNA2D3, CACNB3, CACYBP, CAMK4, CANX, CAPN1, CAPN3, CASP12, CASP8, CAV2, CC2D2A, CCDC3, CCDC86, CCK, CCL19, CCL20, CCL4L2, CCL5, CCN2, CCN4, CCNB1, CCNDBP1, CCNE1, CCNE2, CCNF, CCNI, CCNL1, CCPG1, CCR10, CCR2, CCR9, CD1B, CD200, CD244, CD2BP2, CD44, CD46, CD52, CD82, CD83, CD8B, CDC20, CDC25B, CDC27, CDC37, CDC42EP3, CDC42SE1, CDC5L, CDC7, CDCA7, CDH3, CDIP1, CDK1, CDK14, CDK2, CDKN1A, CDKN2C, CDKN3, CDR2L, CDS1, CEACAM1, CEBPB, CELF2, CENPC, CEP57, CEP97, CHAC1, CHAF1B, CHEK2, CHMP4A, CHRAC1, CHRM4, CIB2, CIDEC, CITED2, CKAP5, CKB, CLCN3, CLEC11A, CLN3, CLTB, CLU, CLVS1, COA1, COBL, COCH, COG6, COL12A1, COL1A1, COL4A6, COL8A2, COPS5, COPS9, COTL1, COX7B, COX8A, CPLX2, CREB1, CRHBP, CRIP2, CRLS1, CROT, CRYZ, CSH2, CSK, CST6, CSTF1, CTDSP2, CTDSPL2, CTNND2, CTSB, CTSD, CTSF, CUL1, CUL2, CXCL11, CXCL8, CXCR4, CYB5R2, CYCS, CYP1B1, CYP2E1, CYTH2, DAD1, DAPK2, DCAF11, DCAF12L1, DCAF16, DCPS, DCT, DDAH2, DDB2, DDOST, DDR2, DDX39A, DDX46, DEPTOR, DGAT1, DGAT2, DHRS2, DIO3, DKK3, DLAT, DLGAP5, DLX2, DMAC2, DMD, DNAJC10, DNAJC13, DNAJC2, DNM1, DOC2B, DOCK5, DPAGT1, DPH5, DPM3, DSCC1, DSP, DST, DTYMK, DUSP16, DUSP3, DYNC1I1, DYNC2H1, DYNC2I2, DYNC2LI1, DYNLL1, E2F6, EBF1, ECHDC1, EDDM3A, EEF1AKMT2, EFEMP2, EFNB2, EGFR, EHD1, EIF3B, EIF4A1, EIF4B, EIF4E, EIF4E2, ELF1, ELF3, ELL2, ELOB, ELOC, ELP5, EMILIN1, EMILIN2, EML4, ENO3, ENTR1, EPHB2, EPN3, ERBIN, ERCC1, ERCC3, EREG, ERRFI1, ESPL1, ESRRA, ETS2, EVX1, EXO5, EXTL2, EXTL3, EZH2, EZR, F11R, FAAP20, FABP4, FADS1, FAIM2, FAM111B, FAM120AOS, FAM13A, FAM168B, FAM193A, FAT2, FCER1A, FCER1G, FCGR2B, FCN1, FDX1, FGF13, FGF19, FGF2, FGFBP1, FHL1, FLI1, FOXB1, FOXJ2, FOXN4, FOXO3, FPR2, FSTL1, FXN, FYN, G0S2, G3BP1, GAA, GAB1, GABRG3, GADD45B, GADD45GIP1, GATAD2B, GBP7, GCHFR, GCK, GDAP1, GDI2, GDPD1, GEM, GEMIN4, GFI1, GFPT1, GGH, GGTA1, GJB3, GJB6, GLG1, GLIPR1L2, GLO1, GLRA2, GM2A, GMFB, GMFG, GMIP, GMNN, GNG10, GNG2, GOLPH3, GOSR2, GOT2, GP1BB, GP5, GP9, GPALPP1, GPC2, GPC4, GPN3, GPX3, GRAP2, GRIK5, GRIPAP1, GRK5, GSR, GSS, GSTM4, GSTO2, GSTT2, GTF2F1, GTF3C2, GTF3C4, GUSB, H1-0, H2AC20, H2AC4, H2AC8, H2AZ1, H2BC21, H2BC5, H4C11, H4C2, H4C5, HAS2, HAX1, HBD, HCN1, HDAC1, HDAC2, HEXIM1, HEY1, HGSNAT, HIPK2, HIRIP3, HIVEP1, HLA-DMA, HLA-DQB1, HLA-E, HMMR, HNRNPC, HOXA10, HOXA5, HOXA9, HPCAL1, HPD, HPRT1, HPS3, HS3ST1, HSBP1, HSD17B11, HSD17B4, HSP90AB1, HSPD1, HTR7, IARS1, ICAM1, ICOSLG, IDE, IDH3G, IDS, IER2, IER3, IFI35, IFIH1, IFIT1, IFITM1, IFRD2, IFT38, IFT43, IGBP1, IGF1R, IGFALS, IGFBP5, IKBKB, IKBKE, IKBKG, IL10, IL10RB, IL11RA, IL12RB1, IL12RB2, IL17RB, IL1R2, IL1RAPL1, IL31RA, IL6ST, ILF3, IMMT, IMPA1, INSIG2, INSL3, IPO7, IPO8, IRAG1, IREB2, IRF7, IRF9, IRS1, ISG15, ISG20L2, ITGA10, ITGAM, ITGB5, ITPKB, ITPR1, ITPR3, JAKMIP2, JMJD6, JPT1, JUN, KAT2A, KAT2B, KAZALD1, KCNG2, KCNK4, KCNK5, KCNN4, KHDRBS3, KIF20B, KIF2C, KIF3B, KIFC1, KITLG, KLF9, KLHL28, KLHL5, KMT2A, KMT2E, KRABD3, KRT12, KRT19, KRT33B, KRT5, KRT8, KRTAP8-1, LAMB1, LAMC2, LAMP1, LBP, LEPR, LGALS3, LHFPL2, LILRA5, LIM2, LIPA, LIPH, LMF2, LMNA, LMO2, LONP1, LOXL1, LOXL2, LPCAT1, LPIN2, LPL, LRATD1, LRG1, LRIG1, LRIG3, LRP8, LRRC58, LRRC8A, LRRN1, LST1, LTK, LUM, LY6E, LYPD6B, MAGEB2, MAGED2, MAGOH, MAN2A2, MAP2K1, MAP2K2, MAP2K5, MAP2K6, MAP2K7, MAP3K8, MAP4, MAPK1, MAPK10, MAPK11, MAPK1IP1L, MAPK3, MAPK8IP2, MAPKAPK2, MAST2, MBD6, MC1R, MCHR1, MCM2, MCM6, MDFI, ME1, MED1, MED16, MEF2C, MET, METTL9, MIB2, MIS12, MLEC, MLXIP, MMP3, MPST, MRC2, MRPS12, MRPS31, MS4A7, MSH2, MSH6, MSR1, MSRB1, MSX2, MT1X, MTCH2, MTREX, MX1, MYB, MYC, MYH4, MYO18A, MYO1F, MYRF, N4BP2L1, NAA30, NAA50, NAB2, NAE1, NASP, NCAPG, NCAPG2, NCKAP1L, NCR1, NDUFAF8, NDUFB7, NDUFS6, NDUFV1, NECTIN1, NEDD9, NEFM, NEK11, NEK4, NENF, NFATC2, NFATC3, NFE2L2, NFIB, NFKBIE, NFKBIZ, NHLH2, NID1, NINL, NIT1, NKAIN4, NOLC1, NOS2, NOVA1, NPPB, NQO1, NR0B1, NR1D1, NR2C1, NR4A1, NR4A3, NREP, NSDHL, NSMCE2, NT5E, NTN1, NUCLEOLIN, NUDT15, NUF2, NUP133, NUP88, NUP98, OCLN, OGN, OR2AE1, OR2T11, OR8H1, ORAI1, OSCP1, OTOP2, OVCH2, OXCT1, P2RX5, P4HA2, PABPN1, PANX2, PAPLN, PARP10, PARP3, PARP8, PAWR, PBX1, PC, PCGF2, PCID2, PCNA, PCSK1, PCSK2, PDE11A, PDE1B, PDYN, PDZD8, PEG10, PEMT, PER3, PEX14, PFAS, PFKFB4, PGAM1, PGF, PGLYRP1, PHB2, PHF5A, PHKA1, PHKG2, PHOSPHO1, PI4KA, PIF1, PIK3CA, PIK3CD, PILRB, PIR, PITX2, PLA2G12B, PLEC, PLEK2, PLP2, PLSCR1, PML, PMM1, PODXL, POGLUT3, POLD4, POLG, POLR1D, POLR1G, POLR2B, POLR2F, POLR3A, POLR3K, POP4, POU3F1, PPAN, PPIB, PPIC, PPM1L, PPP1R15A, PPP1R17, PPP1R3E, PPP2R1A, PPP2R5B, PPP3CC, PRC1, PRDX1, PRDX3, PRDX5, PRELP, PRICKLE2, PRKAR2A, PRKCI, PRKG1, PRMT2IP, PRMT5, PRNP, PRPF40A, PRPS1, PRSS23, PSAT1, PSIP1, PSMA2, PSMB6, PSMC2, PSMD5, PSMD8, PSME1, PSRC1, PTBP2, PTEN, PTGES, PTPN6, PTS, PUS1, PVALB, PVR, PXMP4, PXN, QKI, RAB13, RAB15, RAB31, RAB5C, RAB7A, RABL6, RAC2, RACGAP1, RAD23B, RAD51, RAMP1, RANBP1, RARRES1, RASGRF1, RASSF2, RASSF5, RASSF8, RAVER1, RBPMS, RBX1, RCAN1, RDH11, REG1A, RELB, RFC2, RFX4, RFXANK, RGS2, RGS9, RHAG, RHEB, RHOBTB1, RHOG, RND1, RNF5, RNPS1, RO60, ROR1, RPA1, RPF2, RPL11, RPL13A, RPL19, RPL24, RPL26L1, RPL41, RPL9, RPLP1, RPP30, RPS11, RPS2, RPS25, RPS27A, RPS3, RPS3A, RPS6KB2, RPS9, RRBP1, RRM1, RRS1, RTL8C, RUNX2, S100A6, S100A9, S1PR3, SAAL1, SAMHD1, SCCPDH, SCD, SCG5, SCN2A, SCP2, SDHA, SEC22B, SEC61A2, SEC62, SEL1L3, SEMA4G, SEMA7A, SENP8, SERBP1, SERGEF, SERPINA1, SERPINB8, SERPINH1, SESN1, SF3A3, SFRP4, SGK1, SGSM3, SH2B2, SHC1, SHCBP1L, SIAH2, SIGLEC5, SIGLEC8, SIK2, SIPA1L1, SIX6, SLAMF7, SLC15A2, SLC16A1, SLC17A1, SLC1A3, SLC25A17, SLC25A51, SLC26A7, SLC28A1, SLC29A4, SLC30A3, SLC38A1, SLC39A3, SLC39A8, SLC40A1, SLC43A3, SLC48A1, SLC4A4, SLC4A8, SLC66A3, SLC6A5, SLC7A5, SLC7A7, SLC9A2, SLITRK5, SMAD5, SMARCA4, SMARCD1, SMC1A, SMC4, SMCHD1, SMPD1, SMPX, SMTNL2, SNRNP25, SNTB1, SNTB2, SNURF, SNX30, SOCS1, SOX15, SPARCL1, SPAST, SPEN, SPG21, SPHK1, SPHK2, SPINK2, SPINT2, SPR, SPRED1, SPRY1, SPSB1, SRC, SRPK1, SRSF2, SSH3, SSRP1, SSX2IP, SSX3, ST3GAL2, ST6GALNAC2, STAB1, STAR, STAT3, STEAP1, STIP1, STRADB, STXBP2, SULT1A1, SULT1B1, SULT1E1, SUN2, SUSD3, SWAP70, SYNGR3, SYT11, TAB3, TAF1A, TAF1D, TAF5, TAP1, TARS2, TBC1D17, TBC1D31, TBC1D8, TBCD, TBXA2R, TCAF1, TCF19, TCF20, TCF3, TCP1, TDRD3, TEAD2, TEAD4, TEKT4, TERF1, TFAP2A, TFDP1, TFIP11, TGFB1, TGFB2, TGM2, THBS1, THEMIS2, TIAM1, TIMP2, TINF2, TJP2, TJP3, TKFC, TKTL1, TLE4, TLL2, TLR1, TLR4, TMC6, TMCO6, TMED10, TMEM106B, TMEM106C, TMEM109, TMEM181, TMEM183A, TMEM204, TMEM41A, TMPRSS2, TMSB15A, TMSB4X, TNFAIP1, TNFAIP3, TNFRSF13C, TNFSF11, TNFSF13, TNNI2, TOM1, TOP1, TOP1MT, TOPORS, TP53, TPD52L2, TPM1, TPM4, TPMT, TPP1, TPRG1, TRA2A, TRAF4, TRDN, TRIM21, TRIM45, TRIM7, TRIM8, TRIP11, TRPM6, TSC1, TSC22D3, TSFM, TSPAN31, TSPAN8, TSPYL2, TTC3, TUBB1, TUBGCP3, TVP23B, TYMS, TYRP1, U2AF1, UAP1L1, UBA52, UBAP2L, UBE2L3, UBE2T, UBE2W, UFM1, UHRF1, UNC13C, UQCRC1, UQCRC2, UQCRFS1, USP1, USP11, USP14, UTS2R, VAMP2, VAMP5, VAMP8, VAV2, VAV3, VEGFC, VRK3, VTA1, VWA5A, VWF, WDR19, WDR45, WDR45B, WNT10A, WNT3A, WWOX, XBP1, XCL1, XPNPEP2, XPO4, XRN1, YBX3, YEATS2, YES1, YTHDF1, YWHAZ, ZBTB3, ZCCHC2, ZFAND5, ZFP90, ZMYND10, ZMYND8, ZNF213, ZNF473, ZNF585A, ZNF629, ZNF644, ZNF703, ZNFX1

Column: ADVS-8-2101458-s013.xlsx-S_Table_8_3_GSE21032-Unnamed_85
Caption: Supporting Table 8.3  Click here for additional data file
Genes (1091): ABCB8, ABCD2, ABCG1, ACADS, ACBD4, ACE2, ACLY, ACP3, ACSL3, ADGRA3, ADGRG2, ADGRV1, ADM, ADORA1, AGFG1, AGPAT2, AHCYL2, AHNAK, AHRR, AHSA1, AKAP1, AKAP12, AKAP17A, AKAP7, AKT2, ALDH1A1, ALDH3B1, ALDOC, AMMECR1, ANKRD17, ANKZF1, ANPEP, ANXA1, ANXA9, AP3S2, AP4S1, APBB2, APLP1, APLP2, APOA2, APOC4, APOF, APOL6, ARAP3, AREG, ARF4, ARFGEF2, ARG1, ARHGAP29, ARHGDIB, ARHGEF17, ARHGEF2, ARID4A, ARIH1, ARL4C, ARMH4, ARPC1A, ARPC1B, ARPC3, ARPC4, ARSB, ARSF, ATAD2, ATP11A, ATP1B3, ATP2A1, ATP2A2, ATP2A3, ATP2C1, ATP5MC1, ATP6V0D2, ATP6V1F, ATP6V1G1, AVL9, B3GALT5, B4GALT1, BAD, BAIAP2, BAIAP2L1, BBIP1, BBS1, BCAR3, BCAS1, BCKDK, BCL3, BDKRB2, BEX2, BHLHE40, BHLHE41, BIRC3, BLTP3A, BMAL2, BMP8B, BMPR1A, BPHL, BRAP, BRCA1, BRCA2, BRD1, BTC, BTG1, BTRC, BUB1, C11orf96, C21orf91, C2orf72, C5AR1, CA12, CA2, CACNA1G, CACNA2D2, CACNG1, CALD1, CALR, CAPZA2, CAPZB, CASP1, CASP6, CASP8, CASP8AP2, CAV1, CAV2, CBS, CBX5, CCDC141, CCDC6, CCDC71L, CCL2, CCL20, CCL7, CCNA1, CCNB1IP1, CCND2, CCNE2, CCNI, CCP110, CD109, CD151, CD24, CD248, CD300LF, CD46, CD48, CD59, CD68, CDC16, CDC25C, CDC42EP3, CDC42SE2, CDC45, CDCA4, CDCA7, CDH13, CDH23, CDH9, CDHR1, CDK1, CDK2AP1, CDK2AP2, CDKN1A, CDKN2A, CDKN3, CDS2, CDV3, CEACAM6, CEBPB, CEBPG, CELF1, CENPN, CENPV, CEP57, CEP85, CHEK1, CHMP3, CHMP4B, CHPT1, CHRNA1, CHRNB3, CHST11, CISH, CKAP5, CKMT2, CKS1B, CKS2, CLASP2, CLDN4, CLDN5, CLDND1, CLEC2B, CLPTM1L, CLSTN2, CMBL, CNNM1, CNTN2, COBL, COG2, COL15A1, COL5A2, COL7A1, COMMD5, COQ4, CORO7, COX17, COX7C, CPD, CPVL, CRAMP1, CRB1, CREB3L2, CRELD1, CRHBP, CRIM1, CRK, CRYAB, CRYL1, CSHL1, CTAG2, CTBS, CTHRC1, CTNND1, CTSC, CTSG, CTSK, CTSS, CTXN3, CXCL1, CXCL11, CXCL3, CXCL9, CXCR4, CXorf58, CYB5A, CYCS, CYP51A1, DAPK1, DBN1, DCAF13, DCC, DCK, DCLRE1A, DCN, DCT, DCXR, DDAH2, DDIT3, DDIT4, DENND5A, DGCR8, DHRS7, DHX29, DKC1, DLGAP2, DLX4, DMP1, DNAAF1, DNAI2, DNAJB9, DNAJC3, DNLZ, DNM1, DNM3, DOCK5, DOLPP1, DPH2, DPYD, DRD2, DSG2, DTYMK, DUOXA1, DYRK1A, DZIP1, E2F1, ECI1, ECM2, EDEM1, EDIL3, EDN1, EDNRA, EFHB, EFNA1, EGFL6, EGFR, EHF, EID1, EIF2S1, EIF3C, EIF3G, EIF4E, EIF5B, ELAPOR1, ELK3, ELOA, ELOB, ELOVL6, EMB, EMP1, ENG, ENPP1, ENSA, EP300, EPAS1, EPHA3, EPHA4, EPHA7, EPHB1, EPHB4, EPHX1, EPN3, EPRS1, EPS15, EPS8, ESR1, ETS1, EXOSC4, EZH2, F2R, FABP5, FABP7, FADS3, FAM131A, FAM149A, FAM169A, FAM174A, FAM3B, FAM3C, FAM8A1, FARSA, FAT1, FBXL6, FBXW2, FBXW7, FCER1A, FCGRT, FCHO2, FCHSD2, FCN1, FGA, FGD6, FGF17, FGF21, FGF3, FGF9, FGFR3, FGFRL1, FHL1, FKBP14, FLT1, FLYWCH2, FNBP1, FOS, FOSL2, FOXJ3, FOXK2, FPR2, FPR3, FRMD4B, FTH1, FTL, FXYD3, FYN, FZD1, FZD5, G6PD, GABARAPL1, GABRE, GABRP, GAL, GALK1, GALT, GAS2L3, GATA1, GATA3, GBP4, GCHFR, GCNT2, GCSAM, GEMIN2, GGA2, GGTLC1, GHR, GLS, GLTP, GM2A, GMNN, GNAI2, GNB5, GNG11, GOLGB1, GP9, GPC1, GPC3, GPC5, GPD2, GPM6B, GPNMB, GPR155, GPR161, GPR17, GPR39, GRB2, GRB7, GRIN1, GRIP1, GSAP, GSE1, GSN, GSTA4, GSTM5, GTF2E2, GTF2IRD2, GZMB, H2AC18, H4C13, H4C2, H4C3, H4C5, H6PD, HACD1, HAGHL, HAMP, HBD, HBZ, HCCS, HDGFL3, HERPUD1, HES6, HID1, HILPDA, HK2, HLA-A, HLA-DMB, HLA-DRB1, HMBOX1, HMCN1, HMGA2, HNRNPLL, HOXA4, HRAS, HROB, HSP90B1, HSPA8, HUWE1, HVCN1, HYCC1, ICAM4, IDI1, IDI2, IFI16, IFI30, IFIT3, IFITM1, IFNA17, IFNGR1, IFT25, IGF1R, IGF2BP3, IGFBP4, IHH, IKZF1, IL10RB, IL12A, IL13, IL13RA2, IL32, IL6ST, ILDR2, ILF3, IMPA2, IMPDH1, ING5, INS, INSIG2, INSL3, IPMK, IQGAP2, ISG20, ISG20L2, ITGA4, ITGA8, ITGAM, ITM2A, ITPR2, ITSN1, JMJD1C, JMJD6, KAT6B, KATNBL1, KBTBD11, KCND1, KCNK15, KCNK9, KCNN2, KCNV1, KCTD6, KHSRP, KIF18A, KIF22, KIF2A, KIF2C, KIF4A, KIFC1, KISS1, KIT, KLC1, KLC3, KLF1, KLF5, KPNA2, KPNA6, KRCC1, KRT12, KRT19, KRT35, KRTAP8-1, KYNU, LAMP3, LAPTM4A, LASP1, LAT, LCAT, LCE3C, LCN2, LDHA, LDLR, LGALS2, LGALS8, LGMN, LIG4, LIMCH1, LIMK2, LIN7A, LIX1, LMAN2L, LMO4, LMO7, LPXN, LRP5, LRRC8D, LSM3, LSP1, LTBP1, LY6D, LYN, LYPLA1, MAFG, MAGEB1, MAGEH1, MAN2C1, MAOA, MAP1LC3B, MAP2K1, MAP3K8, MAPK11, MAPK13, MAPK3, MAPK8, MAPKAPK2, MARCKSL1, MBNL1, MBTPS2, MCEMP1, MCM2, MECOM, MECP2, MED11, MEIS1, METTL18, MGST1, MICB, MID1, MLLT10, MLLT3, MLNR, MLXIPL, MME, MMP2, MMP24, MMS22L, MND1, MNDA, MNS1, MOBP, MORF4L2, MPDZ, MPHOSPH6, MRE11, MRGBP, MRPL12, MRPL19, MRPL28, MSANTD2, MT1HL1, MT2A, MT3, MTCP1, MTERF4, MTF2, MTHFD2, MTRF1, MTUS1, MYC, MYCBP, MYD88, MYO1A, MYO1G, MYOF, NAE1, NAP1L4, NASP, NCAPH2, NCOA3, NDRG1, NDUFA10, NDUFA3, NDUFA9, NDUFAB1, NDUFB4, NDUFS2, NDUFS4, NDUFV2, NECTIN4, NEDD9, NEFL, NEUROG3, NFATC1, NFATC3, NFE2L2, NFE2L3, NFIB, NFKB1, NFKBIA, NFYA, NHEJ1, NIBAN1, NIBAN2, NIPA2, NME4, NMT1, NMU, NNT, NOLC1, NONO, NOP2, NOTCH1, NOX1, NPBWR1, NPC2, NPNT, NR1D1, NR2F2, NRG1, NRIP1, NRP1, NSL1, NUCLEOLIN, NUDT9, NUF2, NUMB, NUP107, NUP155, NUTF2, NXN, NYNRIN, ODC1, OFD1, OGFOD3, OGFR, OLFML2A, OR13C8, OR8K3, ORC1, P3H3, PADI4, PALM, PAM, PARK7, PARP12, PARVA, PASK, PBX3, PCBP1, PCDHGA10, PCDHGB4, PCF11, PCLAF, PCOLCE2, PDCD10, PDCD4, PDE1A, PDE5A, PDGFA, PDGFRA, PDIA4, PDIA6, PDLIM7, PDPN, PDXK, PDXP, PEBP1, PECAM1, PEDS1-UBE2V1, PES1, PGF, PHACTR1, PHACTR4, PHF2, PHLDA3, PI4K2B, PICALM, PIDD1, PIGQ, PIGW, PIK3CB, PIK3R1, PIM2, PIMREG, PIPOX, PKHD1, PKIA, PKP3, PKP4, PLA1A, PLA2G6, PLAAT3, PLCG2, PLG, PLOD2, PLPP1, PMM1, PMP22, PNPLA8, POLH, POLR2C, POLR2G, POLR3H, POMT2, PON2, POP1, POPDC3, POU2F2, PPA2, PPARG, PPBP, PPIF, PPM1E, PPP1CB, PPP1CC, PPP1R1B, PPP1R2, PPP1R27, PPP2CA, PPP2R1B, PPP2R2D, PPP2R5A, PPP3CC, PREP, PRIM2, PRKAG2, PRKAR2B, PRKCD, PRLR, PRMT7, PRPF19, PRPF38A, PRPSAP2, PRR13, PRRG4, PSG9, PSMA4, PSMA5, PSMA6, PSMB7, PSMC1, PSMC3, PSMD9, PSME2, PTGS1, PTHLH, PTK2B, PTMS, PTP4A3, PTPN22, PTPRC, PTPRM, PTPRO, PTTG1, PUS1, PVALB, PVR, PXN, PYHIN1, RAB11A, RAB40B, RAB4A, RACGAP1, RACK1, RAD1, RAD51AP1, RAD52, RAD54L, RAE1, RAN, RANBP2, RANBP6, RAPGEF1, RARA, RARB, RASD1, RASEF, RASGRP2, RASSF4, RB1, RBBP6, RBBP7, RBBP8, RBM18, RBM22, RBM4B, RCC1, RCC2, REC8, REPS2, RERG, RET, RFC1, RFC3, RFC5, RGL2, RGMB, RHOBTB1, RHOQ, RIDA, RIN1, RIT1, RNASEH1, RNF10, RNF125, RNF126, RNF128, RNF144B, RNPC3, ROBO4, RORC, RPA2, RPL17, RPL21, RPL26, RPL3, RPL30, RPL31, RPL36A, RPL5, RPLP0, RPS11, RPS12, RPS27A, RPS3A, RPS6KA6, RPS7, RRAD, RRM2, RS1, RSAD2, S100A1, SAC3D1, SASS6, SAT1, SCP2, SCPEP1, SCYL2, SDC2, SDSL, SEC24C, SERPINB2, SERPINB5, SERPINB8, SERPINF1, SESN1, SET, SETD5, SF3B1, SFRP2, SFRP5, SFXN1, SFXN4, SH3RF2, SH3TC1, SIPA1L3, SKA2, SKP2, SLC12A8, SLC16A1, SLC17A5, SLC22A3, SLC23A1, SLC24A2, SLC25A13, SLC25A24, SLC25A3, SLC25A6, SLC26A3, SLC29A1, SLC2A1, SLC30A1, SLC34A1, SLC39A2, SLC39A7, SLC4A4, SLC5A1, SLC6A15, SLC7A11, SLFN13, SMC3, SMYD2, SMYD5, SNAP25, SNAPC4, SNRPD3, SOCS7, SORBS1, SORD, SOX21, SPAG9, SPATS2L, SPHK1, SPIB, SPIDR, SPON1, SPOUT1, SPRY2, SRC, SRF, SRP72, SRSF3, ST3GAL4, ST6GAL1, STAMBPL1, STARD8, STAT5A, STK17A, STK24, STK4, STOML1, STON1, STRN, STX7, SUPT4H1, SUPT6H, SURF4, SYK, SYNC, SYNGR2, SYT16, TACSTD2, TAF6, TAP1, TBC1D31, TBC1D8B, TCF7L1, TCP1, TEAD3, TEK, TELO2, TENT5C, TESK2, TET2, TGFB1, TGFBR2, TGM2, THBS4, THOC5, TIA1, TICRR, TIMM8A, TIMP1, TIMP2, TIPARP, TKFC, TLE1, TLE4, TLR2, TMEM106B, TMEM106C, TMEM128, TMEM131, TMEM14A, TMEM268, TMEM38B, TMEM97, TMIGD1, TMPRSS2, TMPRSS4, TNF, TNFRSF10B, TNFRSF1B, TNFRSF4, TNFSF9, TNPO1, TNRC6A, TOB1, TOP3B, TOPBP1, TOX3, TP53, TP63, TPSAB1, TRAF2, TRAF3IP2, TRAF3IP3, TRAF5, TREX1, TRIB3, TRIM21, TRIM73, TSC22D2, TSHR, TSPO, TSR1, TTBK2, TUBA1A, TUBA1B, TUBB2A, TXNDC11, TXNIP, UBB, UBE2C, UBE2J1, UBE2L6, UBE2N, UBE4B, UCHL3, UGCG, UGGT1, UNG, UPK2, UQCRH, VAMP1, VAMP5, VAMP8, VDR, VEZF1, VPS25, VWA8, WARS1, WAS, WDR5, WDR62, WDR70, WHRN, WNT4, WNT6, WNT7A, WT1, XCR1, XPC, XPO1, YBX3, YIF1A, YPEL3, YTHDF3, YY1, ZBP1, ZBTB11, ZBTB16, ZBTB2, ZBTB24, ZC3H12A, ZDHHC2, ZFAND6, ZFP28, ZFP36, ZHX1, ZMAT1, ZNF136, ZNF142, ZNF213, ZNF22, ZNF263, ZNF281, ZNF394, ZNF460, ZNF551, ZNF555, ZNF584, ZNF667, ZNF682, ZNF841, ZNFX1, ZSWIM8, ZWILCH, ZZZ3

Column: ADVS-8-2101458-s013.xlsx-S_Table_8_3_GSE21032-Unnamed_86
Caption: Supporting Table 8.3  Click here for additional data file
Genes (1067): A2M, AASS, ABAT, ABCA13, ABCC3, ABCG2, ABHD5, ABLIM1, ABRACL, ACAT1, ACOX1, ACP2, ACSL1, ACSL4, ACTA2, ADAMTS6, ADCY1, ADCY7, ADGRL2, ADGRL3, ADK, ADM, AFF1, AGBL5, AGGF1, AGMAT, AHCYL1, AHRR, AIG1, AKAP1, AKR1B1, AKR1B10, ALDH1A1, ALDH3B1, ALDH4A1, ALDH7A1, ALDH9A1, ALPL, ANAPC15, ANG, ANKMY1, ANP32E, AP1B1, APBB2, APC, APOA1, APOH, AQP3, ARAF, ARF4, ARF5, ARG2, ARHGAP11A, ARHGAP36, ARHGEF6, ARID4B, ARL4A, ARL6IP1, ARMC8, ASPH, ASS1, ATF2, ATL3, ATP2B1, ATP5PB, AURKB, AXL, B2M, B3GALNT1, B3GNT9, B4GALT3, B4GALT4, BACH1, BAG2, BAG3, BARX2, BBLN, BBX, BCAR1, BCAS3, BCL7A, BHMT2, BIN1, BLK, BLOC1S2, BLVRB, BMAL1, BORCS8, BPNT2, BRSK2, BTG1, BUB3, BZW1, C11orf52, C18orf54, C1QTNF3, C1QTNF6, C1S, C2, C9, CA14, CA2, CA9, CACNA1C, CACNG4, CAD, CADM1, CADM4, CALB2, CALD1, CALM3, CAMSAP1, CANX, CASP1, CASP3, CBLB, CBLC, CBX6, CCDC110, CCL2, CCL5, CCNA2, CCNB2, CCND1, CCND3, CCNG2, CCNT1, CCR4, CCT7, CD180, CD1C, CD47, CD48, CD79A, CDC42, CDC42EP1, CDC42EP4, CDC6, CDH1, CDK1, CDK4, CDK6, CDKN1A, CDKN1C, CDKN3, CDT1, CEBPD, CELF1, CENPE, CENPN, CES2, CFAP184, CFLAR, CHD9, CHEK1, CHI3L1, CHKA, CHMP2A, CHMP5, CHRD, CHRNE, CHST14, CHTF18, CIMIP4, CIP2A, CIT, CITED1, CITED2, CKAP4, CLDN1, CLDN19, CLDN4, CLDN8, CLDND1, CLEC16A, CLPP, CMC2, CNOT7, COL14A1, COL23A1, CORO1C, COX7A2L, COX7B2, COX7C, COXFA4L3, CP, CPA4, CPT1C, CRABP1, CRKL, CRX, CSPG5, CSTA, CTAGE1, CTBP2, CTF1, CTNNB1, CTSD, CTSH, CTSL, CTTN, CUL4B, CUL5, CXCL2, CXCL8, CYBB, CYC1, CYP3A5, CYP4F8, CYP51A1, DAB2, DACH2, DAG1, DAGLB, DAPL1, DCK, DCT, DCTN5, DDA1, DDIT3, DDIT4, DDR1, DDT, DDX18, DDX39A, DDX3X, DDX3Y, DDX54, DECR1, DEF8, DEK, DENND1C, DENND2B, DEPDC1, DEPTOR, DESI2, DHRS1, DHRS11, DHRS2, DHRS4, DHRS7B, DIP2A, DIS3L, DKC1, DLGAP5, DLX5, DMPK, DNA2, DNAI7, DNAJB11, DNASE1L1, DNM2, DOK6, DOP1B, DPYS, DR1, DSG2, DUSP3, DUSP5, DUSP6, DUT, DYNC1H1, DYNLL1, DYNLT1, DYRK2, E2F3, E2F6, ECT2, EDEM1, EDN2, EDNRB, EEF1A2, EEF1D, EEF2, EFHC2, EFNB2, EGFR, EGLN3, EGR2, EHBP1L1, EIF2AK2, EIF3C, EIF3D, EIF4EBP1, EIF5A2, ELL, ELL2, EMB, ENPP6, ENSA, EPHA8, EPHB1, ERAL1, ERAP1, ESD, ESPL1, ESRP1, ETHE1, EVPL, EXOC3, EXT1, F3, FABP5, FADS3, FAH, FAM120A, FAM169A, FAM32A, FAM8A1, FANCM, FARSB, FBXO5, FBXW11, FERMT2, FFAR1, FGFBP1, FGFR1, FGFR3, FGG, FGL1, FHIP2A, FHL1, FLG, FLNB, FLOT2, FLRT3, FOSL2, FOXJ1, FOXK2, FOXS1, FREM2, FRZB, FUT4, FZD4, GAB2, GAMT, GAS1, GATM, GBP1, GCH1, GDI2, GDPD1, GEM, GFOD1, GGT5, GJB5, GLA, GLCE, GLRA1, GLUL, GNB3, GNG11, GNG2, GNG7, GNG8, GNGT1, GNMT, GPAA1, GPC1, GPC4, GPC6, GPI, GPLD1, GPR151, GPR21, GPR37, GRB2, GRIN2A, GRIN2C, GRN, GSS, GSTA4, GSTM1, GSTM3, GSTP1, GTPBP2, GYPC, H2AC20, H2BC13, H3-3A, H3-3B, H3C6, H4C13, H4C14, H4C8, HAS2, HAUS2, HBB, HBG2, HBM, HDAC10, HDAC2, HDGFL1, HEMK1, HERPUD1, HEXA, HEXB, HIPK2, HIVEP1, HIVEP2, HLA-A, HLA-DMA, HLA-DMB, HLA-DPA1, HLA-DPB1, HLA-DRB5, HMBS, HMGB2, HMGB3, HMGCS1, HMMR, HMX2, HNRNPC, HNRNPU, HOXA10, HOXA9, HOXB3, HOXB8, HPN, HPRT1, HS3ST1, HS6ST2, HSD17B1, HSD17B6, HSPA4, HTRA2, HTRA3, HYCC1, HYOU1, ICAM1, ICOSLG, IDH2, IFIT3, IFNA1, IFNAR2, IFNB1, IFNGR1, IFRD1, IGF1R, IGFALS, IGFBP3, IGFBP7, IGSF3, IL15, IL18R1, IL1R1, IL20, IL20RA, IL2RB, IL2RG, IL4R, IMPDH1, IMPDH2, INIP, INO80B, INO80D, INPP1, IRF9, ISCU, ISOC1, ITGA4, ITGA5, ITGB3, ITGB4, ITGB8, ITK, ITM2A, ITPR1, ITPR3, ITSN1, IVNS1ABP, JAK1, JAKMIP2, JRK, JUN, JUNB, KAT2A, KCNE3, KCNK10, KCTD3, KDELR1, KHDRBS1, KIF15, KIF20A, KIF21A, KIF9, KIFC3, KLF13, KLF2, KLF5, KLHL23, KLHL24, KLRD1, KNG1, KPNA2, KPNA4, KRT13, KRT23, KRTAP9-4, KSR1, LACTB, LAD1, LAMA5, LAMB3, LAMP2, LAPTM5, LBX2, LDB1, LDB3, LDOC1, LEPROTL1, LGR5, LIMCH1, LIPA, LNPEP, LPAR4, LRRC8B, LRRC8C, LSR, LTK, MAD1L1, MAD2L1BP, MAF, MAFF, MAFG, MAG, MAN1B1, MAN2C1, MANEA, MAP2K1, MAP2K2, MAP6D1, MAPK13, MAPKAPK3, MAPT, MARCO, MAZ, MCL1, MCM2, MCM8, MCM9, MDH2, MED7, MEIS1, MELK, MEPCE, MFGE8, MGAT1, MGAT2, MGME1, MGMT, MGRN1, MGST2, MIB1, MICA, MLST8, MMP10, MMP12, MMP13, MMP8, MOCS3, MPHOSPH6, MPP1, MPPE1, MREG, MRFAP1, MRPL49, MSH3, MSL2, MSR1, MT1H, MTA1, MTHFD1, MTHFD2, MTMR11, MTMR9, MTRES1, MTUS1, MXI1, MYBL2, MYD88, MYDGF, MYH10, MYH9, MYO10, MYO5C, MYO9B, NAP1L1, NAV3, NCEH1, NCKAP1, NDN, NDRG2, NDUFA12, NDUFS2, NDUFS5, NEB, NECTIN1, NECTIN2, NEK3, NEK4, NEK8, NET1, NEXN, NF1, NF2, NFE2L3, NFYC, NHERF1, NHP2, NHSL1, NKX2-5, NMB, NME7, NMU, NNMT, NOL8, NOP10, NPBWR2, NPL, NPR1, NR1D1, NR2F2, NR2F6, NTF3, NTHL1, NUDT12, NUDT5, NUF2, NUP214, NUTF2, NXT1, ODF2, OLIG1, OPHN1, OPN3, OPTN, OR12D2, OR2T4, OR8J1, ORC1, OSBPL1A, OSGIN2, OTUD3, OTUD6B, PANX1, PAQR4, PARP1, PARP3, PATZ1, PAX5, PBK, PC, PCBP2, PCDHGA8, PCF11, PCNA, PCYT1A, PCYT1B, PDE2A, PDGFA, PDK3, PDK4, PDLIM3, PDP1, PDXK, PELI2, PFKFB1, PFKL, PGGHG, PGK1, PGLS, PGLYRP1, PHB1, PHF21A, PHKG2, PHOX2B, PHTF2, PIAS3, PID1, PIGQ, PIK3C2A, PIK3R1, PKN1, PLA2G2A, PLAC8, PLCG2, PLG, PLOD3, PLPP1, PLPP3, PMAIP1, PML, PNMA2, PNRC1, POLD1, POLH, POLN, POLR2D, POLR2H, POLR3D, PON2, POP7, PPA1, PPARGC1A, PPAT, PPFIA3, PPIB, PPIF, PPL, PPM1K, PPOX, PPP1CB, PPP1R16B, PPP1R3C, PPP2CA, PPP2CB, PPP2R2A, PPP2R5A, PPP2R5D, PRDX4, PRELID1, PRKAR1A, PRKCA, PRPF19, PRPS1, PRR9, PRRC2A, PRSS22, PRSS3, PRXL2A, PSAP, PSMB6, PSMB8, PSMC3, PSMC4, PSMD10, PSMD7, PSMD8, PSMD9, PSME4, PSTPIP2, PTCD3, PTCH2, PTEN, PTGFR, PTGIS, PTK2, PTPN12, PTPN22, PTPN6, PTPRC, PTPRN2, PXN, PYCARD, PYGL, QKI, QPCT, RAB11FIP2, RAB1A, RAB27A, RAD50, RAD51AP1, RAF1, RASGRP2, RB1, RB1CC1, RBBP4, RCC2, REC8, RESF1, REV3L, RFC3, RFC4, RFK, RFX7, RGS16, RGS2, RHEX, RHOBTB3, RIC8B, RIN2, RNASEH2A, RNF115, RNF128, RNF144B, RNF19B, RNF43, RNF7, RORA, RP9, RPA3, RPL10, RPL13, RPL13A, RPL22, RPL27, RPL29, RPL36A, RPLP0, RPLP2, RPS13, RPS28, RPS4X, RPS6KA5, RRM2, RSRP1, RUVBL2, S100A10, S100P, S1PR5, SAMHD1, SAP30BP, SAYSD1, SCRN3, SDC4, SDHA, SEC14L1, SEC24B, SELPLG, SEMA3B, SEMA7A, SERPINB7, SERPINB9, SERPINE1, SERPINH1, SESN3, SFPQ, SGMS1, SGSH, SH3BGRL, SHC4, SIAH2, SIK1, SKP1, SKP2, SLAIN1, SLC13A3, SLC16A5, SLC16A6, SLC16A7, SLC18A3, SLC1A4, SLC20A1, SLC25A1, SLC25A30, SLC29A1, SLC2A3, SLC2A8, SLC35A1, SLC35B2, SLC38A1, SLC38A3, SLC44A4, SLC46A2, SLC66A3, SLC6A12, SLC7A6OS, SLC9A2, SLPI, SLX4IP, SMAGP, SMC6, SNRK, SNRPF, SNX18, SNX4, SOCS2, SOCS3, SOD1, SOD3, SON, SORD, SOS1, SOX15, SPC25, SPDYE5, SPG21, SPHKAP, SPINK8, SPRY1, SRD5A1, SRGAP1, SRP72, SRPRA, SRPRB, SRSF4, SRSF6, SS18L2, SSBP2, SSH3, ST8SIA4, STAM, STARD7, STAT1, STAT3, STAT5B, STBD1, STIP1, STK17B, STS, STX1A, STX5, STX6, STXBP2, SUCLG2, SULF1, SULT1E1, SULT2B1, SULT4A1, SUPT4H1, SUPT5H, SWAP70, SYCP1, SYNGR1, SYNJ2, TAC1, TAF9, TAGAP, TAP1, TARBP1, TARP, TBC1D15, TBC1D9, TBCE, TCEANC, TCF7L2, TEP1, TES, TESMIN, TEX15, TFPI2, TGFB1I1, TGFBR3, TGIF1, TGIF2, THBD, THBS2, THOC1, THOP1, THRSP, THYN1, TIMELESS, TIMM17A, TIMM9, TIMP2, TJP3, TLE2, TLE5, TLR3, TMED5, TMEFF1, TMEM121, TMEM143, TMEM147, TMEM171, TMEM176A, TMEM38B, TMEM98, TMEM9B, TNFAIP3, TNFRSF14, TNFRSF21, TNFRSF8, TNFSF13, TNKS, TNNT2, TNNT3, TNPO1, TNS1, TOB2, TOMM20, TOMM70, TOP1MT, TOP2A, TPR, TPST2, TRAF1, TRAM1, TRHDE, TRIB1, TRIB3, TRIM23, TRIM25, TRIM36, TRIM5, TRMT112, TRMT61A, TRPV6, TSC22D1, TSC22D3, TSLP, TSPAN3, TSPAN31, TTC22, TTC9, TUBA4A, TUBB, TUFT1, TXNRD1, TYMS, TYRO3, U2AF1, UBA1, UBA2, UBA52, UBE2B, UBE2C, UBE2I, UBE2L3, UBE2S, UBE2U, UBLCP1, UCP2, UGDH, UNC119, UNC50, UNG, UPF3B, UPP1, USP14, USP34, USP6NL, VAMP1, VAT1, VCAM1, VCF1, VDAC3, VGF, VGLL2, VIM, VTCN1, WASF1, WASL, WDR12, WDR82, WFIKKN2, WNT10A, WNT5A, WSB1, WSB2, XTBD1, YBX1, YPEL2, YPEL3, YWHAB, ZBTB18, ZDHHC2, ZFP36, ZFP42, ZFR, ZFTRAF1, ZFYVE9, ZIC3, ZMAT3, ZNF143, ZNF235, ZNF320, ZNF345, ZNF410, ZNF583, ZNF667, ZNF711, ZNF777, ZNF84, ZNF880, ZYX
